Gene lists read by software from the paper's tables and supplementary files (Rummagene). Names were converted to human gene symbols, whatever the organism studied; row order is not kept.

Genes (1114): ABCB10, ACAA2, ACAT2, ACRV1, ACTL6A, ACTN4, ADAMTS15, ADCY3, ADGRG6, ADSL, AGK, AKAP5, AKAP7, ALDH7A1, ALG10, ALG10B, ALMS1, ALYREF, AMOT, AMOTL1, AMOTL2, AMPH, ANKRD18B, ANKRD28, ANKRD50, ANLN, ANP32A, ANP32E, ANXA11, AP4S1, APCDD1, API5, APOBEC3B, AQR, ARHGAP10, ARHGAP11A, ARHGAP11B, ARHGAP19, ARHGAP20, ARHGAP32, ARHGAP33, ARHGEF17, ARHGEF39, ARID5B, ARL6IP6, ARL9, ARPIN, ASAP1, ASF1B, ASH2L, ASPM, ASXL1, ATAD2, ATAD5, ATG3, ATOH8, ATP11C, ATP23, ATP8B3, AUNIP, AURKA, AURKB, AXL, AZIN1, B3GALT2, BACE1, BAHCC1, BARD1, BCAM, BCKDHB, BCL2, BIRC5, BLM, BLMH, BNC2, BORA, BRCA1, BRCA2, BRIP1, BUB1, BUB1B, BUB3, BUD13, C14orf93, C17orf75, C18orf54, C1QTNF2, C1R, C21orf58, C2CD5, C3orf70, C4orf33, C4orf46, C5, C5orf34, C8orf88, CABLES2, CACYBP, CALM3, CALML4, CALR, CAND2, CASP2, CASP6, CASP8AP2, CBR3, CBX2, CBX5, CC2D2A, CCDC138, CCDC150, CCDC152, CCDC18, CCDC34, CCDC8, CCHCR1, CCNA2, CCNB1, CCNB2, CCNE2, CCNF, CDC20, CDC23, CDC25A, CDC25B, CDC25C, CDC42EP4, CDC45, CDC50B, CDC6, CDC7, CDCA2, CDCA3, CDCA5, CDCA7, CDCA7L, CDCA8, CDH11, CDH24, CDH4, CDIN1, CDK1, CDK15, CDKAL1, CDKL1, CDKL5, CDKN2C, CDKN3, CDR2, CDT1, CENPA, CENPE, CENPF, CENPH, CENPI, CENPK, CENPL, CENPM, CENPN, CENPO, CENPP, CENPQ, CENPU, CENPW, CEP128, CEP15, CEP152, CEP162, CEP192, CEP41, CEP55, CEP57, CEP70, CEP78, CEP89, CFL2, CHAF1A, CHAF1B, CHD3, CHEK1, CHML, CHTF18, CILK1, CIP2A, CIT, CKAP2, CKAP2L, CKAP5, CKS1B, CKS2, CLDN11, CLEC14A, CLSPN, CNKSR3, CNN2, CNOT7, CNTLN, CNTRL, COL14A1, COL16A1, COMMD4, COPS3, COQ3, CORO1A, COX20, CPAP, CPS1, CPSF6, CPSF7, CPXM1, CREB1, CREB3L1, CREBBP, CRISPLD2, CRTC3, CSDC2, CSE1L, CSRP2, CSTF2T, CTDSP2, CTDSPL2, CTNNAL1, CUEDC1, CUL4A, CWF19L1, CYB5R5, DAB1, DARS2, DBF4, DBF4B, DCHS1, DCK, DCLRE1A, DCLRE1B, DCN, DDAH2, DDIAS, DDX11, DDX19B, DDX46, DEK, DEPDC1, DEPDC1B, DERA, DGCR8, DHFR, DHX15, DHX35, DHX9, DIAPH3, DLG3, DLGAP5, DMC1, DNA2, DNAJC22, DNAJC9, DNMT1, DNMT3B, DOCK1, DOK5, DONSON, DRD1, DROSHA, DSCC1, DSN1, DTL, DTYMK, DUT, DYNC1I2, DYNC2I2, DZIP1L, DZIP3, E2F1, E2F2, E2F8, ECHDC3, ECT2, EEF1AKMT2, EEF2K, EEPD1, EFCAB7, EFNB3, EFS, EHMT2, EIF4G2, ELF4, ELN, ELOVL2, ELP4, EME1, EML4, ENAH, ENPEP, ENY2, EPB41L2, EPHB4, EPS8, ERAP1, ERCC6L, ERI2, ERLIN1, ESCO2, ESPL1, ETAA1, EWSR1, EXO1, EXOSC10, EXOSC8, EXOSC9, EZH2, EZR, FAAP24, FAF1, FAM111A, FAM111B, FAM161A, FAM162B, FANCA, FANCB, FANCC, FANCD2, FANCE, FANCG, FANCI, FANCL, FBL, FBN2, FBXO4, FBXO43, FBXO5, FBXW8, FECH, FEN1, FERMT2, FERRY3, FES, FH, FHL3, FIGN, FIGNL1, FIRRM, FKBP3, FKBP5, FLNA, FLOT1, FOSL2, FOXD2, FOXJ2, FOXM1, FST, FUBP1, FZD2, FZD7, G2E3, GAL3ST4, GANAB, GARRE1, GAS2L3, GEMIN2, GEN1, GINS1, GINS2, GINS3, GINS4, GIPC3, GLI1, GLI2, GLIPR2, GLUL, GMNN, GNAI3, GNB4, GOLM1, GPC2, GPC6, GPD2, GPR137C, GPR161, GPR85, GPSM2, GRIA4, GTF2I, GTSE1, GUCY1B1, GUSB, H2AX, H2AZ1, H2AZ2, H3-3B, HAAO, HASPIN, HAUS1, HAUS2, HAUS4, HAUS5, HAUS8, HDAC1, HEATR6, HELLS, HEPH, HHIP, HIRIP3, HJURP, HMCN1, HMGB1, HMGB2, HMGB3, HMGN2, HMGXB4, HMMR, HMSD, HNRNPA1, HNRNPA1L2, HNRNPA2B1, HNRNPD, HNRNPDL, HNRNPF, HNRNPH1, HNRNPH3, HNRNPK, HNRNPL, HNRNPM, HNRNPR, HNRNPU, HNRNPUL1, HP1BP3, HPDL, HPF1, HRCT1, HROB, HS6ST1, HSD17B11, HSD17B6, HSF2, HSPA2, HTR1B, HUNK, HYCC1, HYLS1, ICE1, ID2, ID4, IDH2, IFT122, IGF2BP2, IGFLR1, ILF2, ILF3, ILK, IMMP1L, IMPA2, INAVA, INCENP, ING3, INTS7, IPO11, IPO8, IPO9, IQCB1, IQGAP3, IRAK1BP1, IRAK4, IRGM, IRS1, ITGB3BP, ITGBL1, ITPRIPL1, ITSN1, JADE1, JRK, KANK1, KAT7, KAZALD1, KCNJ8, KCNK2, KCTD3, KCTD6, KDM1A, KDM2B, KDM4D, KHDRBS1, KIAA1755, KIF11, KIF14, KIF15, KIF17, KIF18A, KIF18B, KIF20A, KIF20B, KIF22, KIF23, KIF24, KIF2A, KIF2C, KIF4A, KIF4B, KIFC1, KLF12, KLHL13, KMT2E, KNL1, KNSTRN, KNTC1, KPNB1, KRAS, LANCL1, LASP1, LBR, LCTL, LDB3, LIG1, LIG3, LIN54, LIN7A, LIN9, LIPE, LMNA, LMNB1, LMNB2, LOXL1, LRIG3, LRR1, LRRC40, LRRCC1, LSM3, LSM5, LSM8, MAB21L2, MACROH2A2, MAD2L1, MAGI3, MAGOHB, MAP2K4, MAP4K5, MARCKS, MASTL, MAT2A, MATN2, MATN3, MBOAT2, MCM10, MCM2, MCM3, MCM4, MCM5, MCM6, MCM7, MCM8, MCMBP, MCU, MCUB, MDC1, MDK, MED12, MED13L, MED14, MED20, MED22, MEIS1, MEIS2, MELK, METAP1, METAP1D, METTL18, MICAL1, MIOS, MIS18A, MIS18BP1, MKI67, MKS1, MLH1, MMS22L, MMUT, MN1, MND1, MNS1, MOV10, MPDZ, MPHOSPH9, MRE11, MRPL1, MRPL11, MRPL13, MRPL23, MRPL3, MRPL48, MRPL9, MRPS9, MSH2, MSH6, MSRB3, MTA2, MTBP, MTCL1, MTFR2, MTHFD1, MTHFD1L, MTMR2, MTNAP1, MXD3, MXRA8, MYB, MYBL2, MYH10, MYH9, MYL6, MYO19, MYOCD, MYOF, NAGA, NASP, NCAPD2, NCAPD3, NCAPG, NCAPG2, NCAPH, NCAPH2, NCBP1, NCBP3, NCOA2, NCOR1, NDC1, NDC80, NDE1, NDUFA9, NEIL3, NEK2, NEK3, NEMP1, NEURL1B, NFIX, NFYB, NHSL1, NID1, NID2, NIPSNAP1, NLN, NMI, NNT, NOD1, NPAS4, NPR3, NR2C2, NR2C2AP, NR2F1, NRAS, NRM, NSD1, NSD2, NSD3, NSL1, NSMCE4A, NT5C, NUAK2, NUCKS1, NUDT1, NUDT11, NUDT13, NUDT15, NUDT21, NUF2, NUP107, NUP133, NUP153, NUP155, NUP160, NUP214, NUP37, NUP54, NUP62, NUP85, NUP88, NUSAP1, OBI1, ODF2, OIP5, OLFML2A, OLFML3, ORC1, ORC6, OSBPL5, OXCT1, P4HA3, PABPC4L, PAICS, PAK3, PARP1, PARPBP, PASK, PATZ1, PAWR, PAXIP1, PBK, PBRM1, PBX1, PCDHB7, PCDHGA6, PCDHGA9, PCIF1, PCLAF, PCNT, PCOLCE, PDE7A, PDE7B, PDGFRB, PDHA1, PDHB, PDLIM7, PDS5B, PELI2, PER3, PFAS, PHB2, PHF14, PHF19, PHF2, PHGDH, PHKA2, PHLPP2, PHTF2, PI4K2B, PIF1, PIK3C2B, PIMREG, PIP4K2A, PKDCC, PKMYT1, PKN3, PLCB1, PLEKHG2, PLK1, PLK4, PLPP3, PMF1, POC1A, POC5, POGLUT3, POLA1, POLA2, POLD1, POLD3, POLE, POLE2, POLQ, POT1, POU6F1, PPIL2, PPIP5K2, PPP1CC, PPP1R12A, PPP2R3A, PPP4R1, PRC1, PRDM5, PRIM1, PRIM2, PRKCA, PRKCI, PRKD1, PRPS2, PRR11, PRR16, PRR3, PRRX1, PRTFDC1, PSIP1, PSMC3, PSMC3IP, PSME3IP1, PSRC1, PTBP1, PTGER2, PTGES3L, PTMA, PTN, PTP4A2, PTTG1, PUS7L, PWP1, PXK, PXMP2, QKI, RAB42, RABGAP1, RABL3, RACGAP1, RAD1, RAD18, RAD21, RAD51, RAD51AP1, RAD51D, RAD54B, RAD54L, RAF1, RALGPS2, RANBP1, RASL11B, RB1, RBBP4, RBBP7, RBBP8, RBFOX2, RBL1, RBM12, RBM12B, RBM14, RBM17, RBM3, RBMS3, RBMX, RBMXL1, RCC1, RDX, RFC1, RFC3, RFC4, RFC5, RFWD3, RHNO1, RHOA, RIBC2, RIF1, RIMKLB, RMI1, RMI2, RNASEH2A, RNASEH2B, RNF138, RNF216, ROCK2, ROR2, RPA1, RPA3, RPL39L, RPSA, RRM1, RRM2, RSBN1L, RTKN2, RTL3, RTL8B, RUMY2, RUSF1, S100A10, SACK1D, SACS, SAE1, SANBR, SAPCD2, SART3, SBF2, SCAF8, SCARA3, SCLT1, SCMH1, SCML2, SEC23A, SENP1, SENP7, SEPHS1, SESTD1, SET, SETD2, SETMAR, SFPQ, SFXN2, SGO1, SGO2, SH3BP4, SHCBP1, SHMT1, SHROOM3, SIX1, SKA1, SKA2, SKA3, SKP2, SLBP, SLC25A3, SLC25A40, SLC2A4RG, SLF1, SLFN11, SLFN13, SMAD3, SMAD4, SMAD9, SMARCB1, SMARCD1, SMARCE1, SMC1A, SMC2, SMC3, SMC4, SMC6, SMCHD1, SMIM43, SMO, SNAI2, SNRPA, SNRPD1, SNRPF, SNTB2, SNX18, SNX5, SNX7, SOCS2, SORBS3, SPAG5, SPATS2L, SPC24, SPC25, SPIN1, SPIN4, SPMIP4, SPTLC3, SRBD1, SRGAP1, SRR, SRSF1, SRSF10, SRSF2, SRSF3, SRSF6, SRSF7, ST6GALNAC5, STAG1, STIL, STK33, STMN1, STX2, STXBP6, SUCLG2, SUMO2, SUMO3, SUN2, SUPT16H, SUPT20H, SUSD5, SUV39H2, SV2A, SYDE2, SYNCRIP, SYNE2, SYT15, TACC3, TADA1, TAF9B, TBC1D5, TBL1X, TCERG1, TCF12, TCF19, TCF4, TCF7L1, TDP1, TEAD1, TEAD2, TEAD3, TEAD4, TEDC2, TENT5B, TESMIN, TET1, TET2, TFDP1, TGFB1I1, TGIF2, THRAP3, TIAM2, TICRR, TIFA, TIMELESS, TIPE1, TIPIN, TK1, TMA16, TMEM106C, TMEM18, TMEM200B, TMEM43, TMEM65, TMEM97, TMPO, TMSB10, TMSB15A, TMSB15B, TNRC6A, TNRC6C, TNS2, TONSL, TOP2A, TOP2B, TOPBP1, TOX, TP53, TPGS2, TPM4, TPX2, TRA2B, TRAF5, TRAFD1, TRAIP, TRDMT1, TRERF1, TRIM28, TRIM44, TRIM5, TRIM59, TRIM6, TRIOBP, TRIP13, TRIP6, TRMT9B, TRO, TROAP, TRPC3, TRPC5, TRPC6, TSEN15, TSHZ3, TSPAN2, TSPOAP1, TSPYL4, TTF2, TTI1, TTK, TTYH2, TUBA1B, TUBB, TUBGCP3, TULP3, TYMS, UBE2C, UBE2T, UBR7, UBTF, UGDH, UHRF1, USP1, USP13, USP28, USP39, USP44, UTP20, UTRN, VANGL1, VCAN, VEZF1, VPS16, VPS52, VRK1, VSIG10, WDHD1, WDR5, WDR62, WDR76, WDR82, WNT2, WRN, XKR5, XPO1, XRCC2, XRCC6, ZBED3, ZBTB12, ZBTB8A, ZDHHC13, ZFHX4, ZFPM2, ZGRF1, ZMYM4, ZMYND11, ZNF100, ZNF107, ZNF22, ZNF273, ZNF300, ZNF33B, ZNF362, ZNF367, ZNF445, ZNF492, ZNF496, ZNF501, ZNF507, ZNF512B, ZNF519, ZNF530, ZNF532, ZNF619, ZNF621, ZNF639, ZNF660, ZNF670, ZNF695, ZNF711, ZNF714, ZNF718, ZNF724, ZNF730, ZNF827, ZNF85, ZNF90, ZNF93, ZRANB3, ZSCAN12, ZSCAN23, ZW10, ZWILCH, ZWINT, ZYG11A
Column: aging-10-101485-s002.xlsx-Table_S2_-_down-regulated_genes-official_gene_symbols_of_down-regulated_genes
Caption: (replicative senescence, and senescence respectively induced by RAS, drug and high-oxidation) (details shown in **Table S1**)

Genes (1059): AAMP, ABCA2, ABCA3, ABCA4, ABCC10, ABCF3, ABHD15, ABHD16A, ABHD6, ABITRAM, ABLIM2, ACAD8, ACER2, ACSL5, ACVR1B, ACYP2, ADGRE2, ADGRE5, ADIPOR1, ADPRM, ADTRP, AGPAT1, AGTRAP, AHCYL2, AKAP8L, AKIP1, AKIRIN1, AKR1B1, ALAS1, ALG2, ALK, ALKBH5, ALKBH6, ALOX15B, ALPK3, AMMECR1L, AMN1, AMPD3, ANGEL1, ANGPTL4, ANKH, ANKMY1, ANKRA2, ANKRD13D, ANKRD42, ANKRD46, AOC2, AP1AR, AP1S1, APLP1, AREG, ARFGEF3, ARFIP2, ARHGAP22, ARHGAP27, ARHGEF37, ARIH2, ARL6, ARL8A, ARL8B, ARMC10, ARRB1, ARRDC1, ARRDC2, ARSG, ART3, ARVCF, ASPHD1, ASPNAT, ATG16L1, ATG2A, ATG4A, ATOSB, ATOX1, ATP6AP1, ATP6AP2, ATP6V0A1, ATP6V0B, ATP6V0D1, ATP6V0E1, ATP6V1B2, ATP6V1C1, ATP6V1D, ATP6V1E1, ATP6V1F, ATP6V1G1, ATP6V1H, B3GNT2, B4GAT1, BAG1, BAIAP2, BAZ2A, BBC3, BBLN, BBS2, BCAN, BCAP31, BCL2A1, BCL2L1, BEAN1, BEST3, BEX2, BFSP1, BHLHE41, BLCAP, BLOC1S2, BORCS5, BPGM, BRAP, BRD3OS, BRINP2, BRK1, BRSK1, BRSK2, BSDC1, BSG, BTBD19, BTG2, BTN2A2, BTRC, C11orf96, C12orf76, C16orf46, C1orf216, C2CD2L, C2orf42, C2orf81, C2orf92, C3, C6orf136, C7orf25, C9orf78, CACNA1B, CACNA2D3, CACNA2D4, CALB2, CAMK2B, CAMK2N2, CAMLG, CAPN10, CARS1, CARS2, CASP9, CASTOR1, CBX4, CCDC142, CCDC183, CCDC30, CCDC32, CCDC69, CCDC87, CCNA1, CCND1, CCND2, CCPG1, CCR1, CD163L1, CD36, CD58, CD9, CDADC1, CDC42EP2, CDIP1, CDK20, CDKL3, CDKN1A, CDKN2B, CEP19, CERS2, CES2, CES3, CFAP206, CFAP298, CFAP54, CHIC2, CHMP5, CHMP7, CHPF2, CHRNA9, CIAO1, CIPC, CISD1, CITED4, CLBA1, CLCN2, CLCN3, CLCN7, CLEC2D, CLK3, CLN5, CLN8, CLP1, CLSTN2, CMAS, CNIH1, CNIH3, CNNM4, CNOT4, COL28A1, COMMD5, COQ10A, COQ10B, COQ9, COX14, COX17, CPEB4, CRYL1, CRYM, CSGALNACT2, CSRNP2, CST3, CTBS, CTNS, CTSA, CTSD, CTSL, CTSS, CUBN, CXCL2, CXCL3, CXCL5, CYB561A3, CYB561D1, CYB561D2, CYB5D1, CYB5D2, CYBA, CYFIP2, CYP19A1, CYP1A1, CYP26B1, CYP3A5, CYSTM1, DAD1, DAGLB, DCAF8, DCDC2, DCHS2, DCP1B, DCSTAMP, DCUN1D3, DDA1, DDIT3, DDRGK1, DDX24, DEDD2, DERL1, DESI1, DEXI, DGAT2, DHRS12, DHRS7, DHX32, DISP1, DKK2, DLG4, DMRTA1, DNAAF19, DNAAF2, DNAI4, DNAJA3, DNAJC16, DNAJC5, DPAGT1, DPM3, DPP7, DRC4, DUSP16, DUSP26, DUSP3, DYRK3, DZANK1, EAF1, EBI3, EDA2R, EEIG1, EFL1, EGFL7, EGR2, EHF, ELAPOR1, ELL, ELMOD1, ELOVL3, EMC3, EMC7, EME2, EML6, ENC1, ENGASE, ENSA, ENTPD3, ENTPD7, EPB41L1, EPOP, ERCC1, EREG, ERG, ERN1, ESRRA, ETF1, EVC, EXD3, EXOSC4, F11R, FAM131A, FAM162A, FAM174A, FAM219B, FAM222B, FAM227A, FAM227B, FAM234B, FAM78A, FANK1, FBXL14, FBXL16, FBXL20, FBXO2, FBXO22, FBXO28, FBXO31, FBXO32, FBXO33, FBXO44, FBXW11, FCGBP, FER1L6, FGF18, FICD, FKBP15, FLRT3, FLVCR2, FLYWCH1, FNTA, FOXQ1, FUNDC2, FXR2, FYN, GABARAPL2, GAK, GALNT18, GALNT9, GBA1, GCC1, GDA, GDE1, GDF15, GDNF, GDPD1, GEMIN8, GFOD2, GFPT1, GGA1, GGT1, GID4, GLB1, GLRB, GLRX, GM2A, GNPTG, GOLGA7, GOLGA7B, GPANK1, GPER1, GPR108, GPR132, GPR137B, GPR153, GPR68, GRAMD4, GRB2, GREB1, GRINA, GRIP1, GRN, GRPEL1, GSAP, GTF2B, H2AC25, HACL1, HADHB, HAGH, HAP1, HAPLN4, HAVCR2, HECA, HECW2, HELQ, HEPHL1, HES2, HEXB, HGSNAT, HHAT, HID1, HINFP, HK2, HKDC1, HMGCL, HPCAL1, HS2ST1, HSD17B14, HSDL1, HSF2BP, HSPA4L, HUS1, ICAM1, ICOSLG, IDS, IDUA, IER3, IFI30, IFITM10, IFNGR2, IFT20, IGF2R, IGFBP1, IGIP, IGSF8, IL1A, IL1B, IMP3, INSIG2, IPO13, IPPK, IQSEC2, IRGQ, ISCA1, ISCU, ITGB2, ITPKC, ITPRIPL2, JAG2, JUN, JUP, KCNC3, KCNC4, KCNH6, KCNJ12, KCNJ15, KCNK3, KCNN3, KCP, KCTD11, KCTD13, KCTD4, KDSR, KIAA0319L, KIAA1191, KIAA1671, KIF3B, KIF9, KIFC2, KLHL3, KRABD5, KRT15, KRT17, KRT79, LAMB3, LAMC2, LAP3, LAPTM5, LARP6, LCP1, LEPROTL1, LIN37, LMLN, LONRF3, LRIF1, LRP10, LRPAP1, LRRC73, LTAP1, LYPLAL1, LYRM1, LZTS3, MAD2L1BP, MAFF, MAFG, MAML3, MAN2B1, MAP1LC3B, MAP2K1, MAP3K10, MAP3K12, MAP3K9, MAP7, MAPK11, MAPK13, MAPK8IP1, MAPKBP1, MAPRE3, MARS2, MAST1, MAST3, MAX, MCF2L2, MCFD2, MCL1, MCOLN1, MCRIP2, MCTP1, MEI1, METTL23, MFSD11, MGAT4A, MGST2, MIA2, MICA, MIEF1, MIF4GD, MIMS2, MINPP1, MKNK2, MLKL, MMP12, MMP7, MOAP1, MOB2, MOCS3, MOGS, MON1A, MORN1, MORN4, MREG, MRNIP, MROH1, MRPL14, MRPL17, MRPL34, MRPL44, MRPL57, MRS2, MT1X, MTFMT, MTRES1, MXD1, MYL5, MYOZ2, MZF1, NAA30, NADK, NAMPT, NCDN, NCKIPSD, NDST2, NDUFA2, NDUFA3, NDUFAF1, NECAB2, NECAB3, NECAP1, NECTIN4, NEFL, NEIL2, NEU1, NFKBIE, NFS1, NINJ1, NIPAL1, NIT1, NKAIN1, NKIRAS1, NKX3-1, NLRP3, NME3, NMNAT2, NOL3, NOMO1, NOP10, NPRL2, NPTXR, NRBF2, NRG1, NRROS, NUDT14, NUDT19, NUDT22, NUDT5, NUMB, ODAPH, OGFOD2, OGFRL1, OLAH, OSBP2, OSCP1, OSGIN2, OSTM1, OTUB2, OVGP1, OXLD1, OXSM, P2RX5, PACC1, PAFAH2, PAIP2, PARD6B, PCBD1, PCBD2, PCDH12, PCGF1, PCNX1, PDCD6, PDE12, PDE2A, PDE4C, PDPK1, PECAM1, PELI1, PEX5, PFKFB2, PFKFB4, PGAP2, PGS1, PHETA1, PHF23, PHF24, PHKA1, PHLDB3, PI4K2A, PI4KB, PIGV, PILRA, PIM2, PIP4P1, PLA2G4A, PLA2G4C, PLD1, PLD6, PLEKHA3, PLEKHB2, PLEKHG5, PLEKHM1, PLK3, PNKD, PNP, PNPLA3, PNPLA8, POC1B, POLR2H, POLR3E, POMGNT1, PORCN, POU2F2, PPARGC1A, PPARGC1B, PPFIA3, PPIL6, PPM1H, PPP1R12C, PPP1R16A, PPP1R3F, PPP2R5B, PPP3CC, PPT2, PRDM1, PRDX2, PRKCH, PRLR, PROCR, PROSER2, PRXL2A, PSAP, PSD, PSEN1, PSEN2, PSENEN, PSMD8, PTCHD4, PTDSS2, PTGS2, PTPMT1, PTPN22, PTPRR, PTPRU, PTRH2, PWWP2B, QPCT, QPCTL, QTMAN, RAB22A, RAB24, RAB27B, RAB36, RAB40B, RAB6B, RAB9A, RABGGTA, RABIF, RALA, RALGDS, RAP1GAP, RASD1, RASSF3, RBM18, RCSD1, RDH16, REEP6, RENBP, REPS1, REPS2, RER1, RET, RETREG3, RETSAT, RGL2, RGS3, RHBDD1, RHBDD2, RHBDF1, RHBDF2, RHCG, RILP, RIOK3, RITA1, RMC1, RMND5A, RNASET2, RNF11, RNF113A, RNF135, RNF14, RNF144B, RNF149, RNF167, RNF19B, RNF215, RNF25, RNF4, RNF44, RNMT, ROPN1L, ROS1, RPP25L, RPP38, RPRD1A, RPS6KL1, RRAD, RRM2B, RSPH3, RUFY1, RUNDC1, RWDD2A, RYR1, SAA1, SAMD8, SAP18, SAT1, SAXO2, SCAMP3, SCARB1, SCARF1, SCG5, SCN3B, SDF2, SDF4, SDHAF2, SEC11C, SEC14L4, SELENOT, SERINC3, SERP2, SERPINA1, SERPIND1, SERPINI1, SESN2, SETD3, SEZ6L2, SFXN4, SGCG, SH2B3, SH2D2A, SH3KBP1, SHBG, SHC1, SHC2, SHROOM1, SIAE, SIRAL1, SLAMF8, SLC10A3, SLC11A2, SLC15A4, SLC16A6, SLC17A5, SLC19A2, SLC20A1, SLC22A15, SLC22A4, SLC25A19, SLC25A20, SLC25A28, SLC25A37, SLC25A44, SLC25A45, SLC26A2, SLC26A8, SLC2A11, SLC2A13, SLC2A6, SLC2A8, SLC31A1, SLC31A2, SLC33A1, SLC33A2, SLC35E1, SLC35E3, SLC35E4, SLC35F5, SLC36A1, SLC4A11, SLC66A1, SLC6A13, SLC6A4, SLC6A8, SLC7A7, SLC8A3, SLC9A1, SLC9A7, SLC9B2, SLCO4A1, SMCR8, SMG5, SMG8, SMIM26, SMIM29, SMIM3, SNAP29, SNCA, SNIP1, SNPH, SNX9, SOD2, SP100, SPATA18, SPG7, SPINT1, SPIRE1, SPR, SPRED3, SPRN, SPRY2, SPRYD3, SPX, SQSTM1, SRA1, SRD5A3, SRPX2, SRXN1, ST6GALNAC4, ST7L, ST8SIA5, STARD3, STC1, STK32C, STK4, STN1, STX3, STXBP1, SUGCT, SULT1C2, SUPV3L1, SUSD6, SVIP, SWI5, SYNGR2, SYP, SYS1, SYT5, SYT7, TADA2B, TAF12, TAF13, TAF4B, TAF7, TAOK2, TAP1, TBC1D10A, TBC1D24, TCFL5, TDRKH, TENM1, TERF2IP, TEX264, TG, THAP1, THAP2, THAP6, THBD, THNSL1, THTPA, TIGAR, TIGD6, TIMM10B, TIMMDC1, TIPARP, TK2, TLCD5, TM7SF2, TM9SF1, TMBIM1, TMBIM6, TMCC1, TMED4, TMEM115, TMEM120A, TMEM127, TMEM150A, TMEM151A, TMEM151B, TMEM170A, TMEM179B, TMEM186, TMEM187, TMEM217, TMEM231, TMEM255B, TMEM259, TMEM33, TMEM35B, TMEM38B, TMEM41A, TMEM50A, TMEM53, TMEM63B, TMEM68, TMEM86A, TMEM9B, TMX2, TMX4, TNFRSF10A, TNFRSF10B, TNFRSF10C, TNFRSF10D, TNFSF15, TNIP1, TOLLIP, TOM1, TOR1A, TOR1B, TP53RK, TPCN1, TPD52L2, TPRG1L, TRAF3IP2, TRAK2, TRAPPC3, TRIAP1, TRIB1, TRIM36, TRIM39, TRIM41, TRIM8, TRIM9, TRMT2A, TRPM8, TRPT1, TSC22D1, TSEN34, TSG101, TSGA10, TSNAX, TSPAN13, TSPYL2, TST, TSTD3P, TTC39A, TTC9, TUSC2, TUT1, TUT7, TXLNB, TXNDC12, TYSND1, UBAP1, UBE2E1, UBE2Q1, UBE2W, UBTD1, UCHL3, ULK3, UNC119, UNC13D, UPP1, UQCC1, UQCC5, USF1, USP12, USP20, UVRAG, VEGFA, VEPH1, VNN1, VPS18, VPS26C, WBP1L, WBP2, WDR37, WDR45, WDR73, WDR83, WIPI1, WIPI2, WNT9A, XDH, XYLT2, YIPF3, YIPF6, YJU2B, YPEL2, YPEL5, ZBTB40, ZBTB43, ZBTB48, ZBTB7B, ZC3H12A, ZCCHC17, ZCCHC7, ZDHHC14, ZDHHC24, ZDHHC5, ZDHHC9, ZFHX2, ZFTRAF1, ZFYVE1, ZFYVE27, ZFYVE28, ZNF143, ZNF211, ZNF263, ZNF317, ZNF320, ZNF329, ZNF365, ZNF394, ZNF425, ZNF432, ZNF438, ZNF440, ZNF468, ZNF524, ZNF550, ZNF576, ZNF582, ZNF589, ZNF597, ZNF610, ZNF622, ZNF667, ZNF691, ZNF773, ZNF786, ZNF814, ZNF841, ZNF875, ZNFX1, ZNHIT1, ZSCAN32, ZSWIM5
Column: aging-10-101485-s002.xlsx-Table_S3_-_up-regulated_genes-official_gene_symbols_of_up-regulated_genes
Caption: (replicative senescence, and senescence respectively induced by RAS, drug and high-oxidation) (details shown in **Table S1**)

Genes (48): AKAP8L, BUD13, CPEB4, CPSF6, CSTF2T, DDX19B, DDX24, DGCR8, DHX9, DROSHA, EIF4G2, EWSR1, FXR2, HNRNPA1, HNRNPA2B1, HNRNPD, HNRNPDL, HNRNPF, HNRNPH1, HNRNPH3, HNRNPK, HNRNPL, HNRNPM, HNRNPU, HNRNPUL1, IGF2BP2, ILF3, KHDRBS1, NUDT21, PTBP1, QKI, RBFOX2, RBMX, SFPQ, SLBP, SNRPA, SRSF1, SRSF10, SRSF2, SRSF3, SRSF6, SRSF7, SUPV3L1, SYNCRIP, TNRC6A, TRA2B, XRCC6, ZNF622
Column: aging-10-101485-s002.xlsx-Table_S5_-_RBPs_DE_levels-fisher_test_of_down-regualted_genes_and_collected_RBP_Gene_set_With_p-value2_53e-19_and_odds_ratio_6_629
Caption: (replicative senescence, and senescence respectively induced by RAS, drug and high-oxidation) (details shown in **Table S1**)

Genes (265): ACAD11, ACO1, ACP1, ACSL4, ACTN1, ADAMTS1, ADD3, ADGRE5, ANXA2, AP2M1, AP5Z1, APIP, APLP2, APP, APRT, ARIH2, ARL6IP4, ARMCX6, ASPH, ASPM, ATF4, ATP5F1C, BDH2, BLCAP, BPGM, C1orf54, C3orf18, CALU, CARD19, CASK, CAST, CAV1, CCDC112, CCNL2, CD151, CD44, CD46, CDC42SE1, CEP170, CGGBP1, CHD8, CLK3, CLSTN1, CLTC, COA4, COG4, COL12A1, COL16A1, COL5A1, COL6A2, COL6A3, COL7A1, COPS7A, COPS7B, CRYZ, CTSB, CTTN, D2HGDH, DAZAP1, DCN, DDX17, DDX39A, DDX5, DKK3, DNAJC7, DNM2, DST, ECM1, EFHC1, EIF4A2, ELOC, ENTPD6, EVA1A, EXOC7, FGFR1OP2, FHOD1, FLNA, FLOT2, FN1, FNBP1L, FNTA, FRMD8, FYN, GANAB, GLS, GNAS, GOLGA2, GPS1, HMGA1, HMGN1, HNRNPA2B1, HNRNPC, HNRNPD, HNRNPDL, HNRNPH1, HNRNPH3, HRAS, IDH3G, IGF2BP3, IL7R, IMPDH2, INO80E, IRAK4, ISCU, ISOC2, ITGB1BP1, KCTD9, KIFC3, KLC1, LAMB1, LAMP2, LMNA, LMO7, LRIF1, LRRFIP1, LTBP4, LZTR1, MACROH2A1, MARK3, MAT2A, MBNL1, MFSD12, MICAL1, MINK1, MPRIP, MTRR, MUS81, MXD4, MYL6, MYO1B, MYO9B, NABP1, NASP, NDUFS3, NDUFV3, NGLY1, NICN1, NIN, NME4, NOP56, NSMCE1, NT5C, NT5E, NTAN1, NUMB, NUP62, NUTF2, NXF1, OCIAD1, P4HA2, PAM, PCBP2, PCGF3, PCNX2, PDLIM7, PFDN1, PFKM, PFN2, PICALM, PIEZO1, PIGO, PKM, PKMYT1, PLD3, PLEC, PNISR, POLR2I, PPP1R12A, PPP4C, PRKRIP1, PSMC5, PSME2, PTPRS, PTRH2, PUM2, R3HDM1, RAI14, RBM25, RBM3, RBM39, RBM4, RBPJ, RFXANK, RHOC, RIPK2, RPGR, RPL17, RPL17-C18orf32, RPL41, RPS2, RPS24, RSRC2, RTN3, RTN4, S100A13, SBF1, SCMH1, SEC11A, SEC22C, SEC31A, SETD5, SLC2A6, SLC38A6, SMARCC2, SMPDL3A, SNRNP70, SNX14, SPAG9, SPIN1, SRRM2, SRSF11, SRSF2, SRSF3, SRSF5, SRSF6, SRSF7, SS18, STARD4, STAT6, STEAP3, STUB1, STX2, SUGP2, SUMF2, SVIL, TBL1X, TBX3, TCF21, TCF3, TEX30, TFPI, TGFBI, TIMCC, TIMM8B, TMEM126B, TMEM263, TMEM9B, TNC, TNRC18, TNRC6A, TONSL, TOX2, TPM1, TPM2, TRIP10, TRIQK, TSLIG2, UAP1, UBE2D2, UBE2D3, UBXN6, UQCRH, UROS, VCAN, WARS1, WASF3, WNK1, WSB1, XPO1, ZDHHC7, ZFAND5, ZFAND6, ZNF207, ZNF384, ZNF410
Column: aging-10-101485-s002.xlsx-Table_S7_-_common_ASEs_in_CS-Unnamed_1
Caption: (replicative senescence, and senescence respectively induced by RAS, drug and high-oxidation) (details shown in **Table S1**)

Genes (268): ACAD11, ACO1, ACP1, ACSL4, ACTN1, ADAMTS1, ADD3, ANXA2, AP2M1, AP5Z1, APIP, APLP2, APP, APRT, ARIH2, ARL6IP4, ARMCX6, ASPH, ASPM, ATF4, ATP5F1C, BDH2, BLCAP, BPGM, C1orf54, C3orf18, CALU, CARD19, CASK, CAST, CAV1, CCDC112, CCNL2, CD151, CD44, CD46, CDC42SE1, CEP170, CGGBP1, CHD8, CLK3, CLSTN1, CLTC, COA4, COG4, COL12A1, COL16A1, COL5A1, COL6A2, COL6A3, COL7A1, COPS7A, COPS7B, CRYZ, CTSB, CTTN, D2HGDH, DAZAP1, DCN, DDX17, DDX39A, DDX5, DKK3, DNAJC7, DNM2, DST, ECM1, EFHC1, EIF4A2, ELOC, ENTPD6, EVA1A, EXOC7, FGFR1OP2, FHOD1, FLNA, FLOT2, FN1, FNBP1L, FNTA, FRMD8, FYN, GANAB, GLS, GNAS, GOLGA2, GPS1, HMGA1, HMGN1, HNRNPA2B1, HNRNPC, HNRNPD, HNRNPDL, HNRNPH1, HNRNPH3, HRAS, IDH3G, IGF2BP3, IL7R, IMPDH2, INO80E, IRAK4, ISCU, ISOC2, ITGB1BP1, KCTD9, KIFC3, KLC1, LAMB1, LAMP2, LMNA, LMO7, LRIF1, LRRFIP1, LTBP4, LZTR1, MACROH2A1, MARK3, MAT2A, MBNL1, MFSD12, MICAL1, MINK1, MPRIP, MTRR, MUS81, MXD4, MYL6, MYO18A, MYO1B, MYO9B, NABP1, NASP, NDUFS3, NDUFV3, NGLY1, NICN1, NIN, NME4, NOL12, NOP56, NSMCE1, NT5C, NT5E, NTAN1, NUMB, NUP62, NUTF2, NXF1, OCIAD1, P4HA2, PAM, PCBP2, PCGF3, PCNX2, PDLIM7, PFDN1, PFKM, PFN2, PICALM, PIEZO1, PIGO, PKM, PKMYT1, PLD3, PLEC, PNISR, POLR2I, PPP1R12A, PPP4C, PRKRIP1, PSMC5, PSME2, PTPRS, PTRH2, PUM2, R3HDM1, RAI14, RBM25, RBM3, RBM39, RBM4, RBPJ, RFXANK, RHOC, RIPK2, RPGR, RPL17, RPL17-C18orf32, RPL41, RPS2, RPS24, RSRC2, RTN3, RTN4, S100A13, SBF1, SCMH1, SEC11A, SEC22C, SEC31A, SETD5, SLC2A6, SLC38A6, SMARCC2, SMPDL3A, SNRNP70, SNX14, SOD2, SPAG9, SPIN1, SRRM2, SRSF11, SRSF2, SRSF3, SRSF5, SRSF6, SRSF7, SS18, STARD4, STAT6, STEAP3, STUB1, STX2, SUGP2, SUMF2, SVIL, TBL1X, TBX3, TCF21, TCF3, TEX30, TFPI, TGFBI, TIMCC, TIMM8B, TMEM126B, TMEM263, TMEM9B, TNC, TNRC18, TNRC6A, TONSL, TOX2, TPM1, TPM2, TRIP10, TRIQK, TSLIG2, UAP1, UBE2D2, UBE2D3, UBXN6, UQCRH, UROS, VCAN, WARS1, WASF3, WNK1, WSB1, XPO1, ZDHHC7, ZFAND5, ZFAND6, ZFP41, ZNF207, ZNF384, ZNF410
Column: aging-10-101485-s002.xlsx-Table_S7_-_common_ASEs_in_CS-Unnamed_2
Caption: (replicative senescence, and senescence respectively induced by RAS, drug and high-oxidation) (details shown in **Table S1**)

Genes (121): AARS1, ADAR, AGO1, AKAP1, AKAP8L, AUH, BCCIP, BUD13, CELF1, CPSF6, CSTF2, CSTF2T, DDX19B, DDX24, DDX3X, DDX55, DDX6, DHX30, DKC1, EFTUD2, EIF4A3, EIF4G2, EWSR1, FAM120A, FASTKD2, FASTKD4, FKBP4, FMR1, FTO, FUBP3, FUS, FXR1, GEMIN5, GPKOW, GRSF1, GRWD1, GTF2F1, HLTF, HNRNPA0, HNRNPA1, HNRNPA2B1, HNRNPAB, HNRNPC, HNRNPD, HNRNPF, HNRNPK, HNRNPL, HNRNPLL, HNRNPM, HNRNPU, HNRNPUL1, IGF2BP1, IGF2BP2, IGF2BP3, ILF3, KHDRBS1, KHSRP, LARP4, LARP7, LIN28B, LSM11, MTPAP, NCBP2, NKRF, NOL12, NONO, NPM1, NSUN2, PABPC1, PCBP1, PCBP2, PPIG, PPIL4, PRPF8, PTBP1, PUM1, PUM2, PUS1, QKI, RBFOX2, RBM15, RBM22, RBM25, RBM27, RO60, RPS5, SAFB2, SBDS, SERBP1, SF1, SF3A3, SF3B1, SF3B4, SFPQ, SLBP, SLTM, SMNDC1, SND1, SRP68, SRSF1, SRSF3, SRSF7, SRSF9, SSB, SUB1, SUGP2, SUPV3L1, TAF15, TARDBP, TIA1, TIAL1, TRA2A, U2AF1, UCHL5, UPF1, XPO5, XRCC6, XRN2, YBX3, ZNF622, ZRANB2
Column: aging-10-101485-s002.xlsx-Table_S9_-_Enrichment_of_KD-enrichment_result_of_the_knockdown_experiments_RBPs_were_ranked_according_to_the_p-value_from_the_enrichment_result
Caption: (replicative senescence, and senescence respectively induced by RAS, drug and high-oxidation) (details shown in **Table S1**)

Genes (49): ACP1, AP5Z1, APP, APRT, ASPM, CASK, CD46, CHD8, COG4, COL5A1, COL6A2, COL6A3, COL7A1, DDX39A, DNM2, ECM1, EFHC1, FLNA, FYN, GNAS, HRAS, IL7R, ISCU, LAMP2, LMNA, LZTR1, MAT2A, MTRR, MUS81, NGLY1, NIN, NOP56, PFKM, PIGO, PKM, PLEC, RFXANK, RPGR, RPS24, SETD5, STUB1, TBL1X, TCF3, TGFBI, TNC, TPM1, TPM2, VCAN, WNK1
Column: aging-10-101485-s002.xlsx-Table_S10_-_SNV_Annotations-Unnamed_6; aging-10-101485-s002.xlsx-Table_S10_-_SNV_Annotations-Unnamed_11
Caption: (replicative senescence, and senescence respectively induced by RAS, drug and high-oxidation) (details shown in **Table S1**)

Genes (8): HNRNPK, HNRNPM, HNRNPUL1, PTBP1, QKI, RBFOX2, SRSF1, SRSF7
Column: aging-10-101485-s002.xlsx-Table_S11-_RBPs_in_quiescence-RBPs
Caption: (replicative senescence, and senescence respectively induced by RAS, drug and high-oxidation) (details shown in **Table S1**)

Paper: PMC6046225
